Paper: PMC9015666
Source: Rummagene, which extracts columns of genes from supplementary tables. Genes are given as human symbols even where the study used another organism, and not in the table's order.

Column: Supplementary_Data2.xlsx-Table_SI-TABLE_SI_The_differentially_expressed_genes_that_are_common_in_more_than_10_datasets_of_gene_expression_in_ESCC
Caption: cancer cell lines with a PCC >0.83 (determined by the inflection point presented in **Fig. S1B**)
Genes (976): A2ML1, ABAT, ABCA13, ABCA8, ABCC5, ABHD5, ABL2, ABLIM1, ABLIM3, ACAA1, ACADM, ACKR3, ACOX1, ACOX2, ACOX3, ACP3, ACTG2, ACTL6A, ACVR1, ACVR1C, ADA, ADAM12, ADAMTS12, ADAMTS2, ADAMTSL4, ADH1B, ADH7, ADIRF, AEBP1, AGFG2, AGRN, AHNAK, AIF1L, AIM2, AKR1B1, ALCAM, ALDH3A2, ALDH3B2, ALDH7A1, ALDH9A1, ALOX12, ALOX15B, ALS2CL, AMIGO2, AMOTL2, ANKRD35, ANO1, ANO10, ANTXR1, ANXA1, ANXA11, ANXA3, ANXA9, AOC3, APMAP, APOBEC3B, APOC1, APOL1, AQP3, AR, ARG1, ARHGAP10, ARHGAP27, ARHGAP32, ARHGEF10L, ARK2N, ARLN, ARPC1B, ARTN, ASF1B, ASPA, ASPM, ASPN, ATAD2, ATG9B, ATOSA, ATP10B, ATP13A4, ATP1A2, ATP1B3, ATP6V1C1, ATP8A1, AUNIP, AURKA, AURKB, B3GNT3, BAMBI, BASP1, BBOX1, BCAT1, BCL2A1, BEX4, BGN, BID, BIRC5, BLM, BLNK, BLVRB, BNIPL, BORA, BRCA1, BSPRY, BST2, BUB1, BUB1B, C12orf75, C15orf62, C1orf116, C1orf210, C6orf132, C7, C9orf152, CAB39L, CAMK2N1, CAPN14, CAPN5, CAST, CBR3, CBX2, CBX3, CCDC6, CCDC69, CCL20, CCNB1, CCNB2, CCNG2, CD1A, CD207, CD24, CD276, CDA, CDC20, CDC25B, CDC45, CDC6, CDCA2, CDCA3, CDCA5, CDCA8, CDH11, CDH3, CDK1, CDK14, CDK4, CDK6, CDKN2AIP, CDKN2B, CDKN3, CDS1, CDT1, CEACAM1, CEACAM5, CEACAM6, CEACAM7, CEMIP, CENPA, CENPE, CENPF, CENPI, CENPN, CENPW, CEP55, CES2, CFAP251, CFD, CGNL1, CH25H, CHAC1, CHEK1, CHI3L1, CHN1, CHP1, CHST1, CHST11, CHST15, CHST2, CHST7, CITED2, CKAP2L, CKS1B, CKS2, CLCA4, CLDN4, CLDN7, CLIC3, CLIP1, CLTB, CMSS1, CNFN, CNN3, CNTNAP2, COBL, COBLL1, COCH, COL10A1, COL11A1, COL12A1, COL14A1, COL1A1, COL1A2, COL27A1, COL3A1, COL4A1, COL4A2, COL4A5, COL5A1, COL5A2, COL6A2, COL6A3, COL7A1, COL8A1, COLGALT1, COXFA4L3, CPA4, CPEB3, CPEB4, CPNE3, CPNE8, CPPED1, CRABP2, CRACDL, CRCT1, CRIP2, CRISP3, CRNN, CRTAC1, CRYAB, CRYL1, CST1, CST6, CSTB, CTHRC1, CTSC, CTSK, CTSL, CTTNBP2, CWH43, CXCL1, CXCL10, CXCL17, CXCL6, CXCL8, CXCR2, CYP27B1, CYP2C18, CYP2C9, CYP2E1, CYP2J2, CYP3A5, CYP4B1, CYP4F12, CYSRT1, DACT1, DAPP1, DBF4, DCBLD1, DDAH1, DDX11, DDX60, DEGS2, DENND2D, DEPDC1, DEPDC1B, DEPTOR, DHCR7, DHRS1, DHRS9, DIO2, DLG2, DLGAP5, DNASE1L3, DNMT1, DNMT3B, DOCK9, DPY19L1, DSC2, DSCC1, DSG2, DTL, DUOX1, DUSP1, DUSP5, DYNLT3, E2F7, ECHDC2, ECM1, ECT2, EDN3, EFNA1, EHD3, EHF, EIF2AK2, EIF4E3, ELF3, ELL2, ELOVL4, ELOVL6, EMC3, EMP1, EN1, ENAH, ENDOU, ENO2, ENTREP1, EPB41L3, EPB41L4A, EPB41L4B, EPCAM, EPHA1, EPHA2, EPHX2, EPHX3, EPN3, EPPK1, EPS8L1, EPS8L2, ERBB3, EREG, ERVMER34-1, ESPL1, ETFDH, ETHE1, ETV5, EVPL, EXO1, EXPH5, EYA2, FADD, FAM221A, FAM3B, FAM3D, FANCI, FAP, FAT1, FBN2, FBXL16, FBXO3, FBXO34, FBXO5, FCER1A, FCGR2A, FCGR3A, FCHO2, FEN1, FIRRM, FLG, FMNL2, FMO2, FN1, FNDC3B, FNDC4, FOXD1, FOXE1, FOXM1, FRMD4B, FSCN1, FST, FTL, FUT2, FUT3, FUT6, FZD2, FZD6, GAB1, GAB2, GABRP, GALE, GALNT12, GALNT18, GALNT6, GAS7, GATM, GBP1, GBP6, GCHFR, GCNT3, GDPD3, GGTA1, GINS1, GINS2, GINS4, GLI2, GLTP, GMDS, GMNN, GMPS, GNA12, GNE, GOLIM4, GPD1L, GPNMB, GPR157, GPRIN1, GPT2, GPX3, GPX7, GPX8, GRAMD1C, GREM1, GREM2, GRHL1, GRHL3, GRPEL2, GSN, GULP1, GXYLT2, GYS2, HAS2, HEBP2, HELLS, HERC5, HEY1, HIGD1A, HJURP, HLF, HLTF, HMGA2, HMGB3, HMMR, HOMER3, HOPX, HOXA10, HOXB7, HOXC10, HOXD10, HOXD11, HPGD, HPSE, HS3ST1, HSPB8, HSPH1, HTRA1, ID4, IFI35, IFI44, IFI44L, IFI6, IFIT1, IFIT3, IGF2BP2, IGF2BP3, IGFBP3, IKZF2, IL12A, IL18, IL1RN, IL36A, INHBA, INPP1, IQGAP3, IRS1, ISG15, ISLR, ITGA3, ITGA6, ITGAV, ITGB4, ITM2A, ITPR2, ITPR3, IVL, KANK1, KAT2B, KCNS3, KCTD6, KDELR3, KIAA0232, KIF14, KIF15, KIF18A, KIF18B, KIF20A, KIF23, KIF26B, KIF2C, KIF4A, KLF4, KLF8, KLHDC8A, KLHL2, KLK11, KLK12, KLK13, KLK7, KNSTRN, KNTC1, KPNA2, KRT13, KRT14, KRT15, KRT4, KRT78, KRT8, LAMA3, LAMB1, LAMB3, LAMC2, LAMP3, LAPTM4B, LARP6, LCN2, LGALS1, LGALS3, LHFPL2, LIMK1, LMBRD1, LMNB1, LMNB2, LMO2, LMO7, LNX1, LOX, LOXL1, LOXL2, LPCAT1, LPIN1, LRP10, LRP12, LRRC8D, LRRFIP2, LRRK2, LSG1, LUM, LY6D, LYPD3, MAD2L1, MAFF, MAL, MALL, MAMDC2, MANSC1, MAP3K9, MAPK3, MAPT, MARCKSL1, MCM10, MCM2, MCM3, MCM4, MCM5, MCM6, MCM7, MCM8, MECOM, MEIS1, MELK, MEST, MET, MFAP2, MFHAS1, MGLL, MGST2, MINPP1, MKI67, MLF1, MLLT11, MMD, MMP1, MMP10, MMP11, MMP12, MMP13, MMP2, MMP3, MMP9, MOSPD1, MOXD1, MPC1, MPP7, MPZL2, MPZL3, MRGBP, MSH6, MSN, MTBP, MTERF3, MTFR2, MTHFD2, MTMR10, MUC1, MUC15, MXD1, MXRA5, MYBL2, MYH10, MYO10, MYO1B, MYO5A, MYO5B, MYO6, NAAA, NAGK, NAV1, NBEAL2, NCAPD2, NCAPG, NCAPH, NCF2, NDC80, NDRG2, NEB, NEBL, NEK2, NELL2, NETO2, NLRX1, NMRK1, NMU, NOX4, NPEPPS, NR3C2, NRCAM, NREP, NT5C2, NUAK1, NUCB2, NUDT1, NUDT11, NUF2, NUP107, NUP155, NUSAP1, OCLN, ODC1, OGFRL1, OIP5, OLFML2B, ORC6, OSBPL10, OXSR1, P2RY14, P4HA1, PADI1, PAIP2B, PALMD, PAQR4, PAQR5, PAQR8, PARP12, PAX9, PBK, PCNA, PCOLCE, PCP4, PCSK9, PDCD6IP, PDLIM2, PDPN, PDZD2, PDZK1IP1, PEG3, PELI1, PFN2, PGBD5, PGD, PHACTR2, PHACTR4, PHLDA1, PHLDB2, PHYHD1, PIGN, PIK3C2G, PIM1, PITX1, PKIB, PKP3, PLA2G7, PLAC8, PLAGL1, PLAU, PLAUR, PLBD1, PLCD1, PLEKHA6, PLEKHA7, PLEKHG6, PLEKHM1, PLIN3, PLK1, PLLP, PLOD1, PLOD3, PLS1, PLXNA1, PMEPA1, PMM1, POF1B, POPDC3, POSTN, PPDPF, PPFIA1, PPFIBP2, PPL, PPM1K, PPP1R14C, PPP1R3C, PPP2R2A, PPT1, PRC1, PRIM2, PROCR, PRSS23, PRSS27, PRSS3, PRSS8, PSCA, PTDSS1, PTGS1, PTHLH, PTK6, PTK7, PTN, PTPRK, PTPRZ1, PXDN, QSOX1, RAB11A, RAB11FIP1, RAB15, RAB25, RAB27B, RAB3B, RAB3IP, RAD51, RAD51AP1, RAD54L, RAET1E, RAI14, RANBP9, RAPGEFL1, RASAL1, RASAL2, RBM47, RBP1, RBP7, RBPMS, RCAN2, RCN3, RDH12, RFC4, RHCG, RIOK3, RIPK4, RLIG1, RMND5A, RMND5B, RNASE7, RNASEH2A, RND3, RNF11, RNF141, RNF39, ROR1, RORA, RPL39L, RRAD, RRAGD, RRM2, RSAD2, RSRC1, RTKN, RTP4, RUNDC3B, RUNX2, RUVBL1, S100A12, S100A14, S100A9, S100P, SAC3D1, SAMD5, SAMD9, SASH1, SCEL, SCIN, SCNN1A, SCNN1B, SDK1, SECISBP2L, SELENBP1, SEMA3C, SERPINB1, SERPINB13, SERPINB2, SERPINB4, SERPINB6, SERPINE1, SERPINH1, SFRP4, SH3BGRL2, SH3BP4, SH3GL1, SH3GLB2, SH3RF2, SHISA2, SHROOM3, SIM2, SIX1, SIX4, SLC16A1, SLC16A6, SLC16A7, SLC24A3, SLC26A2, SLC27A6, SLC2A1, SLC35C1, SLC38A6, SLC39A14, SLC39A2, SLC39A6, SLC3A2, SLC44A3, SLC61A1, SLC6A1, SLC7A11, SLK, SLPI, SLURP1, SMAGP, SMIM5, SNAI2, SNAPC1, SNX10, SNX24, SNX9, SOAT1, SORBS2, SORT1, SOX4, SPAG16, SPAG5, SPARC, SPATA18, SPC25, SPINK5, SPINK7, SPINT1, SPOCK1, SPP1, SPRR1A, SPRR3, SSBP2, ST3GAL4, ST6GALNAC1, STAT1, STC1, STC2, STIL, STK39, STMN1, STRADB, STX12, STX19, SUCLG2, SULF1, SULT2B1, SUSD4, SVIP, SYNGR1, SYNPO2L, TACC3, TCF3, TCN1, TCP11L2, TECR, TENM2, TFAP2B, TFRC, TGFBI, TGFBR3, TGM1, TGM3, THBS2, THSD4, THY1, TIAM1, TIMELESS, TIMP1, TJP1, TJP3, TK1, TLR2, TM7SF2, TMEM132A, TMEM185B, TMEM40, TMEM45A, TMEM45B, TMEM79, TMEM97, TMOD3, TMPRSS11B, TMPRSS11D, TMPRSS11E, TMPRSS2, TMT1A, TNC, TNFAIP6, TNFRSF12A, TOM1, TOM1L2, TOP2A, TOPBP1, TP53I3, TP53INP2, TP63, TPCN1, TPX2, TRAM2, TRIM13, TRIP10, TRIP13, TRNP1, TROAP, TSPAN6, TST, TTC22, TTC39A, TTC9, TTK, TTYH3, TUSC3, TWIST1, TXN, TXNRD1, TYMS, TYRO3, U2SURP, UBE2C, UBE2S, UBE2T, UBL3, UCHL1, UHRF1, ULK3, UPK1A, USP18, USP46, USP6NL, VASN, VAT1, VAV3, VCAN, VLDLR, VOPP1, VPS37B, VPS4B, VSIG10L, VSIG2, WDHD1, WDR26, WDR54, WDR72, WFDC1, WNK4, WNT2, WNT7B, WWC1, XCL1, XG, XPR1, XYLT1, YEATS2, YOD1, ZBED2, ZBTB7C, ZDHHC13, ZIC2, ZNF185, ZNF281, ZNF365, ZNF426, ZNF431, ZNF469, ZNF750
